Paper: PMC10564744 (part 1 of 2)
Source: Rummagene, which extracts columns of genes from supplementary tables. Genes are given as human symbols even where the study used another organism, and not in the table's order.

Column: 41467_2023_42093_MOESM7_ESM.xlsx-Sheet1-HM_Hypoxia_200_PGK1
Caption: Supplementary Data 4
Genes (200): ACKR3 ADM ADORA2B AK4 AKAP12 ALDOA ALDOB ALDOC AMPD3 ANGPTL4 ANKZF1 ANXA2 ATF3 ATP7A B3GALT6 B4GALNT2 BCAN BCL2 BGN BHLHE40 BNIP3L BRS3 BTG1 CA12 CASP6 CAV1 CAVIN1 CAVIN3 CCN1 CCN2 CCN5 CCNG2 CDKN1A CDKN1B CDKN1C CHST2 CHST3 CITED2 COL5A1 CP CSRP2 CXCR4 DCN DDIT3 DDIT4 DPYSL4 DTNA DUSP1 EDN2 EFNA1 EFNA3 EGFR ENO1 ENO2 ENO3 ERO1A ERRFI1 ETS1 EXT1 F3 FAM162A FBP1 FOS FOSL2 FOXO3 GAA GALK1 GAPDH GAPDHS GBE1 GCK GCNT2 GLRX GPC1 GPC3 GPC4 GPI GRHPR GYS1 HACL2 HAS1 HDLBP HEXA HK1 HK2 HMOX1 HOXB9 HS3ST1 HSPA5 IDS IER3 IGFBP1 IGFBP3 IL6 INHA IRS2 ISG20 JMJD6 JUN KDELR3 KDM3A KIF5A KLF6 KLF7 KLHL24 LALBA LARGE1 LDHA LDHC LOX LXN MAFF MAP3K1 MIF MT1E MT2A MXI1 MYH9 NAGK NCAN NDRG1 NDST1 NDST2 NEDD4L NFIL3 NOCT NR3C1 P4HA1 P4HA2 PAM PCK1 PDGFB PDK1 PDK3 PFKFB3 PFKL PFKP PGAM2 PGF PGK1 PGM1 PGM2 PHKG1 PIM1 PKLR PKP1 PLAC8 PLAUR PLIN2 PNRC1 PPARGC1A PPFIA4 PPP1R15A PPP1R3C PRDX5 PRKCA PYGM RBPJ RORA RRAGD S100A4 SAP30 SCARB1 SDC2 SDC3 SDC4 SELENBP1 SERPINE1 SIAH2 SLC25A1 SLC2A1 SLC2A3 SLC2A5 SLC37A4 SLC6A6 SRPX STBD1 STC1 STC2 SULT2B1 TES TGFB3 TGFBI TGM2 TIPARP TKTL1 TMEM45A TNFAIP3 TPBG TPD52 TPI1 TPST2 UGP2 VEGFA VHL VLDLR WSB1 XPNPEP1 ZFP36 ZNF292

Column: 41467_2023_42093_MOESM7_ESM.xlsx-Sheet1-HM_Mitotic_spindle_200_ARHGEF2
Caption: Supplementary Data 4
Genes (197): ABI1 ABL1 ABR ACTN4 AKAP13 ALMS1 ALS2 ANLN APC ARAP3 ARF6 ARFGEF1 ARFIP2 ARHGAP10 ARHGAP27 ARHGAP29 ARHGAP4 ARHGAP5 ARHGDIA ARHGEF11 ARHGEF12 ARHGEF2 ARHGEF3 ARHGEF7 ARL8A ATG4B AURKA BCAR1 BCL2L11 BCR BIN1 BIRC5 BRCA2 BUB1 CAPZB CCDC88A CCNB2 CD2AP CDC27 CDC42 CDC42BPA CDC42EP1 CDC42EP2 CDC42EP4 CDK1 CDK5RAP2 CENPE CENPF CEP192 CEP250 CEP57 CEP72 CKAP5 CLASP1 CLIP1 CLIP2 CNTRL CNTROB CPAP CSNK1D CTTN CYTH2 DLG1 DLGAP5 DOCK2 DOCK4 DST DYNC1H1 DYNLL2 ECT2 EPB41 EPB41L2 ESPL1 EZR FARP1 FBXO5 FGD4 FGD6 FLNA FLNB FSCN1 GEMIN4 GSN HDAC6 HOOK3 INCENP ITSN1 KATNA1 KATNB1 KIF11 KIF15 KIF1B KIF20B KIF22 KIF23 KIF2C KIF3B KIF3C KIF4A KIF5B KIFAP3 KLC1 KNTC1 KPTN LATS1 LLGL1 LMNB1 LRPPRC MAP1S MAP3K11 MAPRE1 MARCKS MARK4 MID1 MID1IP1 MYH10 MYH9 MYO1E MYO9B NCK1 NCK2 NDC80 NEDD9 NEK2 NET1 NF1 NIN NOTCH2 NUMA1 NUSAP1 OPHN1 PAFAH1B1 PALLD PCGF5 PCM1 PCNT PDLIM5 PIF1 PKD2 PLEKHG2 PLK1 PPP4R2 PRC1 PREX1 PXN RAB3GAP1 RABGAP1 RACGAP1 RALBP1 RANBP9 RAPGEF5 RAPGEF6 RASA1 RASA2 RASAL2 RFC1 RHOF RHOT2 RICTOR ROCK1 SAC3D1 SASS6 SHROOM1 SHROOM2 SMC1A SMC3 SMC4 SORBS2 SOS1 SPTAN1 SPTBN1 SSH2 STAU1 STK38L SUN2 SYNPO TAOK2 TBCD TIAM1 TLK1 TOP2A TPX2 TRIO TSC1 TTK TUBA4A TUBD1 TUBGCP2 TUBGCP3 TUBGCP5 TUBGCP6 UXT VCL WASF1 WASF2 WASL YWHAE

Column: 41467_2023_42093_MOESM7_ESM.xlsx-Sheet1-HM_Wnt_beta_catenin_signaling_42_MYC
Caption: Supplementary Data 4
Genes (42): ADAM17 AXIN1 AXIN2 CCND2 CSNK1E CTNNB1 CUL1 DKK1 DKK4 DLL1 DVL2 FRAT1 FZD1 FZD8 GNAI1 HDAC11 HDAC2 HDAC5 HEY1 HEY2 JAG1 JAG2 KAT2A LEF1 MAML1 MYC NCOR2 NCSTN NKD1 NOTCH1 NOTCH4 NUMB PPARD PSEN2 PTCH1 RBPJ SKP2 TCF7 TP53 WNT1 WNT5B WNT6

Column: 41467_2023_42093_MOESM7_ESM.xlsx-Sheet1-HM_TGF_beta_signaling_54_TGFBR1
Caption: Supplementary Data 4
Genes (54): ACVR1 APC ARID4B BCAR3 BMP2 BMPR1A BMPR2 CDH1 CDK9 CDKN1C CTNNB1 ENG FKBP1A FNTA FURIN HDAC1 HIPK2 ID1 ID2 ID3 IFNGR2 JUNB KLF10 LEFTY2 LTBP2 MAP3K7 NCOR2 NOG PMEPA1 PPM1A PPP1CA PPP1R15A RAB31 RHOA SERPINE1 SKI SKIL SLC20A1 SMAD1 SMAD3 SMAD6 SMAD7 SMURF1 SMURF2 SPTBN1 TGFB1 TGFBR1 TGIF1 THBS1 TJP1 TRIM33 UBE2D3 WWTR1 XIAP

Column: 41467_2023_42093_MOESM7_ESM.xlsx-Sheet1-HM_DNA_repair_150_POLR2H
Caption: Supplementary Data 4
Genes (150): AAAS ADA ADCY6 ADRM1 AGO4 AK1 AK3 ALYREF APRT ARL6IP1 BCAM BCAP31 BOLA2 BRF2 CANT1 CCNO CDA CETN2 CLP1 CMPK2 COX17 CSTF3 DAD1 DCTN4 DDB1 DDB2 DGCR8 DGUOK DUT EDF1 EIF1B ELL ELOA ERCC1 ERCC2 ERCC3 ERCC4 ERCC5 ERCC8 FEN1 GMPR2 GPX4 GSDME GTF2A2 GTF2B GTF2F1 GTF2H1 GTF2H3 GTF2H5 GTF3C5 GUK1 HCLS1 HPRT1 IMPDH2 ITPA LIG1 MPC2 MPG MRPL40 NCBP2 NELFB NELFCD NELFE NFX1 NME1 NME3 NME4 NPR2 NT5C NT5C3A NUDT21 NUDT9 PCNA PDE4B PDE6G PNP POLA1 POLA2 POLB POLD1 POLD3 POLD4 POLE4 POLH POLL POLR1C POLR1D POLR1H POLR2A POLR2C POLR2D POLR2E POLR2F POLR2G POLR2H POLR2I POLR2J POLR2K POLR3C POLR3GL POM121 PRIM1 RAD51 RAD52 RAE1 RALA RBX1 REV3L RFC2 RFC3 RFC4 RFC5 RNMT RPA2 RPA3 RRM2B SAC3D1 SDCBP SEC61A1 SF3A3 SMAD5 SNAPC4 SNAPC5 SRSF6 SSRP1 STX3 SUPT4H1 SUPT5H SURF1 TAF10 TAF12 TAF13 TAF1C TAF6 TAF9 TARBP2 TK2 TMED2 TP53 TSG101 TYMS UMPS UPF3B USP11 VPS28 VPS37B VPS37D XPC ZNF707 ZWINT

Column: 41467_2023_42093_MOESM7_ESM.xlsx-Sheet1-HM_G2M_checkpoint_200_AURKA
Caption: Supplementary Data 4
Genes (199): ABL1 AMD1 ARID4A ATF5 ATRX AURKA AURKB BARD1 BCL3 BIRC5 BRCA2 BUB1 BUB3 CASP8AP2 CBX1 CCNA2 CCNB2 CCND1 CCNF CCNT1 CDC20 CDC25A CDC25B CDC27 CDC45 CDC6 CDC7 CDK1 CDK4 CDKN1B CDKN2C CDKN3 CENPA CENPE CENPF CHAF1A CHEK1 CHMP1A CKS1B CKS2 CTCF CUL1 CUL3 CUL4A CUL5 DBF4 DDX39A DKC1 DMD DR1 DTYMK E2F1 E2F2 E2F3 E2F4 EFNA5 EGF ESPL1 EWSR1 EXO1 EZH2 FANCC FBXO5 FOXN3 G3BP1 GINS2 GSPT1 H2AX H2AZ1 H2AZ2 H2BC12 HIF1A HIRA HMGA1 HMGB3 HMGN2 HMMR HNRNPD HNRNPU HOXC10 HSPA8 HUS1 ILF3 INCENP JPT1 KATNA1 KIF11 KIF15 KIF20B KIF22 KIF23 KIF2C KIF4A KIF5B KMT5A KNL1 KPNA2 KPNB1 LBR LIG3 LMNB1 MAD2L1 MAP3K20 MAPK14 MARCKS MCM2 MCM3 MCM5 MCM6 MEIS1 MEIS2 MKI67 MNAT1 MT2A MTF2 MYBL2 MYC NASP NDC80 NEK2 NOLC1 NOTCH2 NSD2 NUCLEOLIN NUMA1 NUP50 NUP98 NUSAP1 ODC1 ODF2 ORC5 ORC6 PAFAH1B1 PBK PDS5B PLK1 PLK4 PML POLA2 POLE POLQ PRC1 PRIM2 PRMT5 PRP4K PTTG1 PURA RACGAP1 RAD21 RAD23B RAD54L RASAL2 RBL1 RBM14 RPA2 RPS6KA5 SAP30 SFPQ SLC12A2 SLC38A1 SLC7A1 SLC7A5 SMAD3 SMARCC1 SMC1A SMC2 SMC4 SNRPD1 SQLE SRSF1 SRSF10 SRSF2 SS18 STAG1 STIL STMN1 SUV39H1 SYNCRIP TACC3 TENT4A TFDP1 TGFB1 TLE3 TMPO TNPO2 TOP1 TOP2A TPX2 TRA2B TRAIP TROAP TTK UBE2C UBE2S UCK2 UPF1 WRN XPO1 YTHDC1

Column: 41467_2023_42093_MOESM7_ESM.xlsx-Sheet1-HM_Apoptosis_161_CASP3
Caption: Supplementary Data 4
Genes (161): ADD1 AIFM3 ANKH ANXA1 APP ATF3 AVPR1A BAX BCAP31 BCL10 BCL2L1 BCL2L10 BCL2L11 BCL2L2 BGN BID BIK BIRC3 BMF BMP2 BNIP3L BRCA1 BTG2 BTG3 CASP1 CASP2 CASP3 CASP4 CASP6 CASP7 CASP8 CASP9 CAV1 CCNA1 CCND1 CCND2 CD14 CD2 CD38 CD44 CD69 CDC25B CDK2 CDKN1A CDKN1B CFLAR CLU CREBBP CTH CTNNB1 CYLD DAP DAP3 DCN DDIT3 DFFA DIABLO DNAJA1 DNAJC3 DNM1L DPYD EBP EGR3 EMP1 ENO2 ERBB2 ERBB3 EREG ETF1 F2 F2R FAS FASLG FDXR FEZ1 GADD45A GADD45B GCH1 GNA15 GPX1 GPX3 GPX4 GSN GSR GSTM1 GUCY2D H1-0 HGF HMGB2 HMOX1 HSPB1 IER3 IFITM3 IFNB1 IFNGR1 IGF2R IGFBP6 IL18 IL1A IL1B IL6 IRF1 ISG20 JUN KRT18 LEF1 LGALS3 LMNA LUM MADD MCL1 MGMT MMP2 NEDD9 NEFH PAK1 PDCD4 PDGFRB PEA15 PLAT PLCB2 PLPPR4 PMAIP1 PPP2R5B PPP3R1 PPT1 PRF1 PSEN1 PSEN2 PTK2 RARA RELA RETSAT RHOB RHOT2 RNASEL ROCK1 SAT1 SATB1 SC5D SLC20A1 SMAD7 SOD1 SOD2 SPTAN1 SQSTM1 TAP1 TGFB2 TGFBR3 TIMP1 TIMP2 TIMP3 TNF TNFRSF12A TNFSF10 TOP2A TSPO TXNIP VDAC2 WEE1 XIAP

Column: 41467_2023_42093_MOESM7_ESM.xlsx-Sheet1-HM_Notch_signaling_32_JAG1
Caption: Supplementary Data 4
Genes (32): APH1A ARRB1 CCND1 CUL1 DLL1 DTX1 DTX2 DTX4 FBXW11 FZD1 FZD5 FZD7 HES1 HEYL JAG1 KAT2A LFNG MAML2 NOTCH1 NOTCH2 NOTCH3 PPARD PRKCA PSEN2 PSENEN RBX1 SAP30 SKP1 ST3GAL6 TCF7L2 WNT2 WNT5A

Column: 41467_2023_42093_MOESM7_ESM.xlsx-Sheet1-HM_Hedgehog_signaling_36_SHH
Caption: Supplementary Data 4
Genes (36): ACHE ADGRG1 AMOT CDK5R1 CDK6 CELSR1 CNTFR CRMP1 DPYSL2 ETS2 GLI1 HEY1 HEY2 L1CAM LDB1 MYH9 NF1 NKX6-1 NRCAM NRP1 NRP2 OPHN1 PLG PML PTCH1 RASA1 RTN1 SCG2 SHH SLIT1 THY1 TLE1 TLE3 UNC5C VEGFA VLDLR

Column: 41467_2023_42093_MOESM7_ESM.xlsx-Sheet1-HM_E2F_targets_200_AURKA
Caption: Supplementary Data 4
Genes (200): AK2 ANP32E ASF1A ASF1B ATAD2 AURKA AURKB BARD1 BIRC5 BRCA1 BRCA2 BRMS1L BUB1B CBX5 CCNB2 CCNE1 CCP110 CDC20 CDC25A CDC25B CDCA3 CDCA8 CDK1 CDK4 CDKN1A CDKN1B CDKN2A CDKN2C CDKN3 CENPE CENPM CHEK1 CHEK2 CIT CKS1B CKS2 CNOT9 CSE1L CTCF CTPS1 DCK DCLRE1B DCTPP1 DDX39A DEK DEPDC1 DIAPH3 DLGAP5 DNMT1 DONSON DSCC1 DUT E2F8 EED EIF2S1 ESPL1 EXOSC8 EZH2 FASTKD4 GINS1 GINS3 GINS4 GSPT1 H2AX H2AZ1 HELLS HMGA1 HMGB2 HMGB3 HMMR HNRNPD HUS1 ILF3 ING3 IPO7 JPT1 KIF18B KIF22 KIF2C KIF4A KPNA2 LBR LIG1 LMNB1 LUC7L3 LYAR MAD2L1 MCM2 MCM3 MCM4 MCM5 MCM6 MCM7 MELK MKI67 MLH1 MMS22L MRE11 MSH2 MTHFD2 MXD3 MYBL2 MYC NAA38 NAP1L1 NASP NBN NCAPD2 NME1 NOLC1 NOP56 NUDT21 NUP107 NUP153 NUP205 ORC2 ORC6 PA2G4 PAICS PAN2 PCNA PDS5B PHF5A PLK1 PLK4 PMS2 PNN POLA2 POLD1 POLD2 POLD3 POLE POLE4 POP7 PPM1D PPP1R8 PRDX4 PRIM2 PRKDC PRPS1 PSIP1 PSMC3IP PTTG1 RACGAP1 RAD1 RAD21 RAD50 RAD51AP1 RAD51C RAN RANBP1 RBBP7 RFC1 RFC2 RFC3 RNASEH2A RPA1 RPA2 RPA3 RRM2 SHMT1 SLBP SMC1A SMC3 SMC4 SMC6 SNRPB SPAG5 SPC24 SPC25 SRSF1 SRSF2 SSRP1 STAG1 STMN1 SUV39H1 SYNCRIP TACC3 TCF19 TFRC TIMELESS TIPIN TK1 TMPO TOP2A TP53 TRA2B TRIP13 TUBB TUBG1 UBE2S UBE2T UBR7 UNG USP1 WDR90 WEE1 XPO1 XRCC6 ZW10

Column: 41467_2023_42093_MOESM7_ESM.xlsx-Sheet1-HM_Epithelial_mesenchymal_transition_200_COL3A1
Caption: Supplementary Data 4
Genes (200): ABI3BP ACTA2 ADAM12 ANPEP APLP1 AREG BASP1 BDNF BGN BMP1 CADM1 CALD1 CALU CAP2 CAPG CCN1 CCN2 CD44 CD59 CDH11 CDH2 CDH6 COL11A1 COL12A1 COL16A1 COL1A1 COL1A2 COL3A1 COL4A1 COL4A2 COL5A1 COL5A2 COL5A3 COL6A2 COL6A3 COL7A1 COL8A2 COLGALT1 COMP COPA CRLF1 CTHRC1 CXCL1 CXCL12 CXCL6 CXCL8 DAB2 DCN DKK1 DPYSL3 DST ECM1 ECM2 EDIL3 EFEMP2 ELN EMP3 ENO2 FAP FAS FBLN1 FBLN2 FBLN5 FBN1 FBN2 FERMT2 FGF2 FLNA FMOD FN1 FOXC2 FSTL1 FSTL3 FUCA1 FZD8 GADD45A GADD45B GAS1 GEM GJA1 GLIPR1 GPC1 GPX7 GREM1 HTRA1 ID2 IGFBP2 IGFBP3 IGFBP4 IL15 IL32 IL6 INHBA ITGA2 ITGA5 ITGAV ITGB1 ITGB3 ITGB5 JUN LAMA1 LAMA2 LAMA3 LAMC1 LAMC2 LGALS1 LOX LOXL1 LOXL2 LRP1 LRRC15 LUM MAGEE1 MATN2 MATN3 MCM7 MEST MFAP5 MGP MMP1 MMP14 MMP2 MMP3 MSX1 MXRA5 MYL9 MYLK NID2 NNMT NOTCH2 NT5E NTM OXTR P3H1 PCOLCE PCOLCE2 PDGFRB PDLIM4 PFN2 PLAUR PLOD1 PLOD2 PLOD3 PMEPA1 PMP22 POSTN PPIB PRRX1 PRSS2 PTHLH PTX3 PVR QSOX1 RGS4 RHOB SAT1 SCG2 SDC1 SDC4 SERPINE1 SERPINE2 SERPINH1 SFRP1 SFRP4 SGCB SGCD SGCG SLC6A8 SLIT2 SLIT3 SNAI2 SNTB1 SPARC SPOCK1 SPP1 TAGLN TFPI2 TGFB1 TGFBI TGFBR3 TGM2 THBS1 THBS2 THY1 TIMP1 TIMP3 TNC TNFAIP3 TNFRSF11B TNFRSF12A TPM1 TPM2 TPM4 VCAM1 VCAN VEGFA VEGFC VIM WIPF1 WNT5A

Column: 41467_2023_42093_MOESM7_ESM.xlsx-Sheet1-HM_Oxidative_phosphorylation_200_NDUFS3
Caption: Supplementary Data 4
Genes (200): ABCB7 ACAA1 ACAA2 ACADM ACADSB ACADVL ACAT1 ACO2 AFG3L2 AIFM1 ALAS1 ALDH6A1 ATP1B1 ATP5F1A ATP5F1B ATP5F1C ATP5F1D ATP5F1E ATP5MC1 ATP5MC2 ATP5MC3 ATP5ME ATP5MF ATP5MG ATP5PB ATP5PD ATP5PF ATP5PO ATP6AP1 ATP6V0B ATP6V0C ATP6V0E1 ATP6V1C1 ATP6V1D ATP6V1E1 ATP6V1F ATP6V1G1 ATP6V1H BAX BCKDHA BDH2 CASP7 COX10 COX11 COX15 COX17 COX4I1 COX5A COX5B COX6A1 COX6B1 COX6C COX7A2 COX7A2L COX7B COX7C COX8A COXFA4 CPT1A CS CYB5A CYB5R3 CYC1 CYCS DECR1 DLAT DLD DLST ECH1 ECHS1 ECI1 ETFA ETFB ETFDH FDX1 FH FXN GLUD1 GOT2 GPI GPX4 GRPEL1 HADHA HADHB HCCS HSD17B10 HSPA9 HTRA2 IDH1 IDH2 IDH3A IDH3B IDH3G IMMT ISCA1 ISCU LDHA LDHB LRPPRC MAOB MDH1 MDH2 MFN2 MGST3 MPC1 MRPL11 MRPL15 MRPL34 MRPL35 MRPS11 MRPS12 MRPS15 MRPS22 MRPS30 MTRF1 MTRR MTX2 NDUFA1 NDUFA2 NDUFA3 NDUFA5 NDUFA6 NDUFA7 NDUFA8 NDUFA9 NDUFAB1 NDUFB1 NDUFB2 NDUFB3 NDUFB4 NDUFB5 NDUFB6 NDUFB7 NDUFB8 NDUFC1 NDUFC2 NDUFS1 NDUFS2 NDUFS3 NDUFS4 NDUFS6 NDUFS7 NDUFS8 NDUFV1 NDUFV2 NNT NQO2 OAT OGDH OPA1 OXA1L PDHA1 PDHB PDHX PDK4 PDP1 PHB2 PHYH PMPCA POLR2F POR PRDX3 RETSAT RHOT1 RHOT2 SDHA SDHB SDHC SDHD SLC25A11 SLC25A12 SLC25A20 SLC25A3 SLC25A4 SLC25A5 SLC25A6 SUCLA2 SUCLG1 SUPV3L1 SURF1 TCIRG1 TIMM10 TIMM13 TIMM17A TIMM50 TIMM8B TIMM9 TOMM22 TOMM70 UQCR10 UQCR11 UQCRB UQCRC1 UQCRC2 UQCRFS1 UQCRH UQCRQ VDAC1 VDAC2 VDAC3

Column: 41467_2023_42093_MOESM7_ESM.xlsx-Sheet1-HM_Glycolysis_200_PGK1
Caption: Supplementary Data 4
Genes (200): ABCB6 ADORA2B AGL AGRN AK3 AK4 AKR1A1 ALDH7A1 ALDH9A1 ALDOA ALDOB ALG1 ANG ANGPTL4 ANKZF1 ARPP19 ARTN AURKA B3GALT6 B3GAT1 B3GAT3 B3GNT3 B4GALT1 B4GALT2 B4GALT4 B4GALT7 BIK BPNT1 CACNA1H CAPN5 CASP6 CD44 CDK1 CENPA CHPF CHPF2 CHST1 CHST12 CHST2 CHST4 CHST6 CITED2 CLDN3 CLDN9 CLN6 COG2 COL5A1 COPB2 CTH CXCR4 CYB5A DCN DDIT4 DEPDC1 DLD DPYSL4 DSC2 ECD EFNA3 EGFR EGLN3 ELF3 ENO1 ENO2 ERO1A EXT1 EXT2 FAM162A FBP2 FKBP4 FUT8 G6PD GAL3ST1 GALE GALK1 GALK2 GAPDHS GCLC GFPT1 GFUS GLCE GLRX GMPPA GMPPB GNE GNPDA1 GOT1 GOT2 GPC1 GPC3 GPC4 GPR87 GUSB GYS1 GYS2 HAX1 HDLBP HK2 HMMR HOMER1 HS2ST1 HS6ST2 HSPA5 IDH1 IDUA IER3 IGFBP3 IL13RA1 IRS2 ISG20 KDELR3 KIF20A KIF2A LCT LDHA LDHC LHPP LHX9 MDH1 MDH2 ME1 ME2 MED24 MERTK MET MIF MIOX MPI MXI1 NANP NASP NDST3 NDUFV3 NOL3 NSDHL NT5E P4HA1 P4HA2 PAM PAXIP1 PC PDK3 PFKFB1 PFKP PGAM1 PGAM2 PGK1 PGLS PGM2 PHKA2 PKM PKP2 PLOD1 PLOD2 PMM2 POLR3K PPFIA4 PPIA PPP2CB PRPS1 PSMC4 PYGB PYGL QSOX1 RARS1 RBCK1 RPE RRAGD SAP30 SDC1 SDC2 SDC3 SDHC SLC16A3 SLC25A10 SLC25A13 SLC35A3 SLC37A4 SOD1 SOX9 SPAG4 SRD5A3 STC1 STC2 STMN1 TALDO1 TFF3 TGFA TGFBI TKTL1 TPBG TPI1 TPST1 TXN UGP2 VCAN VEGFA VLDLR XYLT2 ZNF292

Column: 41467_2023_42093_MOESM7_ESM.xlsx-Sheet1-HM_Reactive_oxigen_species_pathway_49_GSR
Caption: Supplementary Data 4
Genes (49): ABCC1 ATOX1 CAT CDKN2D EGLN2 ERCC2 FES FTL G6PD GCLC GCLM GLRX GLRX2 GPX3 GPX4 GSR HHEX HMOX2 IPCEF1 JUNB LAMTOR5 LSP1 MBP MGST1 MPO MSRA NDUFA6 NDUFB4 NDUFS2 NQO1 OXSR1 PDLIM1 PFKP PRDX1 PRDX2 PRDX4 PRDX6 PRNP PTPA SBNO2 SCAF4 SELENOS SOD1 SOD2 SRXN1 STK25 TXN TXNRD1 TXNRD2

Column: 41467_2023_42093_MOESM7_ESM.xlsx-Sheet1-HM_p53_pathway_200_CDKN1A
Caption: Supplementary Data 4
Genes (199): ABAT ABCC5 ABHD4 ACVR1B ADA AEN AK1 ALOX15B ANKRA2 APAF1 APP ATF3 BAIAP2 BAK1 BAX BLCAP BMP2 BTG1 BTG2 CASP1 CCND2 CCND3 CCNG1 CCNK CCP110 CD81 CD82 CDH13 CDK5R1 CDKN1A CDKN2A CDKN2AIP CDKN2B CEBPA CGRRF1 CLCA2 COQ8A CSRNP2 CTSD CTSF CYFIP2 DCXR DDB2 DDIT3 DDIT4 DEF6 DGKA DNTTIP2 DRAM1 EI24 ELP1 EPHA2 EPHX1 EPS8L2 ERCC5 F2R FAM162A FAS FBXW7 FDXR FGF13 FOS FOXO3 FUCA1 GADD45A GLS2 GM2A GPX2 H1-2 H2AC25 H2AJ HBEGF HDAC3 HEXIM1 HINT1 HMOX1 HRAS HSPA4L IER3 IER5 IFI30 IL1A INHBB IP6K2 IRAG2 IRAK1 ISCU ITGB4 JAG2 JUN KIF13B KLF4 KLK8 KRT17 LDHB LIF MAPKAPK3 MDM2 MKNK2 MXD1 MXD4 NDRG1 NHLH2 NINJ1 NOL8 NOTCH1 NUDT15 NUPR1 OSGIN1 PCNA PDGFA PERP PHLDA3 PIDD1 PITPNC1 PLK2 PLK3 PLXNB2 PMM1 POLH POM121 PPM1D PPP1R15A PRKAB1 PRMT2 PROCR PTPN14 PTPRE RAB40C RACK1 RAD51C RAD9A RALGDS RAP2B RB1 RCHY1 RETSAT RGS16 RHBDF2 RNF19B RPL18 RPL36 RPS12 RPS27L RRAD RRP8 RXRA S100A10 S100A4 SAT1 SDC1 SEC61A1 SERPINB5 SERTAD3 SESN1 SFN SLC19A2 SLC35D1 SLC3A2 SLC7A11 SOCS1 SP1 SPHK1 ST14 STEAP3 STOM TAP1 TAX1BP3 TCHH TCN2 TGFA TGFB1 TM4SF1 TM7SF3 TNFSF9 TNNI1 TOB1 TP53 TP63 TPD52L1 TPRKB TRAF4 TRAFD1 TRIAP1 TRIB3 TSC22D1 TSPYL2 TXNIP UPP1 VAMP8 VDR VWA5A WRAP73 WWP1 XPC ZBTB16 ZFP36L1 ZMAT3 ZNF365

Column: 41467_2023_42093_MOESM7_ESM.xlsx-Sheet1-HM_UV_response_up_158_NXF1
Caption: Supplementary Data 4
Genes (158): ABCB1 ACAA1 AGO2 ALAS1 ALDOA AMD1 AP2S1 APOM AQP3 ARRB2 ASNS ATF3 ATP6V1C1 ATP6V1F BAK1 BCL2L11 BID BMP2 BSG BTG1 BTG2 BTG3 C4BPB CA2 CASP3 CCK CCND3 CCNE1 CDC34 CDC5L CDK2 CDKN1C CDKN2B CDO1 CEBPG CHKA CHRNA5 CLCN2 CLTB CNP COL2A1 CREG1 CTSV CXCL2 CYB5B CYB5R1 CYP1A1 DDX21 DGAT1 DLG4 DNAJA1 DNAJB1 E2F5 EIF2S3 EIF5 ENO2 EPCAM EPHX1 FEN1 FGF18 FKBP4 FMO1 FOS FOSB FURIN GAL GCH1 GGH GLS GPX3 GRINA GRPEL1 H2AX HLA-F HMOX1 HNRNPU HSPA13 HSPA2 HTR7 HYAL2 ICAM1 IGFBP2 IL6 IL6ST IRF1 JUNB KCNH2 KLHDC3 LHX2 LYN MAOA MAPK8IP2 MARK2 MGAT1 MMP14 MRPL23 MSX1 NAT1 NFKBIA NKX2-5 NPTX2 NPTXR NR4A1 NTRK3 NUP58 NXF1 OLFM1 ONECUT1 PARP2 PDAP1 PDLIM3 PLCL1 POLE3 POLG2 POLR2H PPAT PPIF PPP1R2 PPT1 PRKACA PRKCD PRPF3 PSMC3 PTPRD RAB27A RASGRP1 RET RFC4 RHOB RPN1 RRAD RXRB SELENOW SHOX2 SIGMAR1 SLC25A4 SLC6A12 SLC6A8 SOD2 SPR SQSTM1 STARD3 STIP1 STK25 SULT1A1 TACR3 TAP1 TARS1 TCHH TFRC TGFBRAP1 TMBIM6 TST TUBA4A TYRO3 UROD WIZ YKT6

Column: 41467_2023_42093_MOESM7_ESM.xlsx-Sheet1-HM_UV_response_down_144_TJP1
Caption: Supplementary Data 4
Genes (144): ABCC1 ACVR2A ADD3 ADGRL2 ADORA2B AGGF1 AKT3 AMPH ANXA2 ANXA4 APBB2 ARHGEF9 ATP2B1 ATP2B4 ATP2C1 ATRN ATRX ATXN1 BCKDHB BDNF BHLHE40 BMPR1A CACNA1A CAP2 CAV1 CCN1 CDC42BPA CDK13 CDKN1B CDON CELF2 CITED2 COL11A1 COL1A1 COL1A2 COL3A1 COL5A2 DAB2 DBP DDAH1 DLC1 DLG1 DMAC2L DUSP1 DYRK1A EFEMP1 ERBB2 F3 FBLN5 FHL2 FYN FZD2 GCNT1 GJA1 GRK5 HAS2 ICA1 ID1 IGF1R IGFBP5 INPP4B INSIG1 IRS1 ITGB3 KALRN KCNMA1 KIT LAMC1 LDLR LPAR1 LTBP1 MAGI2 MAP1B MAP2K5 MAPK14 MET MGLL MGMT MIOS MMP16 MRPS31 MT1E MTA1 MYC NEK7 NFIB NFKB1 NIPBL NOTCH2 NR1D2 NR3C1 NRP1 PDGFRB PDLIM5 PEX14 PHF3 PIAS3 PIK3CD PIK3R3 PLCB4 PLPP3 PMP22 PPARG PRDM2 PRKAR2B PRKCA PRKCE PTEN PTGFR PTPN21 PTPRM RASA2 RBPMS RGS4 RND3 RUNX1 RXRA SCAF8 SCHIP1 SCN8A SDC2 SERPINE1 SFMBT1 SIPA1L1 SLC67A1 SLC7A1 SMAD3 SMAD7 SNAI2 SPOP SRI SYNE1 SYNJ2 TENT4A TFPI TGFBR2 TGFBR3 TJP1 TOGARAM1 VAV2 VLDLR WDR37 YTHDC1 ZMIZ1

Column: 41467_2023_42093_MOESM7_ESM.xlsx-Sheet1-HM_Angiogenesis_36_VCAN
Caption: Supplementary Data 4
Genes (36): APOH APP CCND2 COL3A1 COL5A2 CXCL6 FGFR1 FSTL1 ITGAV JAG1 JAG2 KCNJ8 LPL LRPAP1 LUM MSX1 NRP1 OLR1 PDGFA PF4 PGLYRP1 POSTN PRG2 PTK2 S100A4 SERPINA5 SLCO2A1 SPP1 STC1 THBD TIMP1 TNFRSF21 VAV2 VCAN VEGFA VTN

Column: 41467_2023_42093_MOESM7_ESM.xlsx-Sheet1-HM_KRAS_signaling_up_200_ANGPTL4
Caption: Supplementary Data 4
Genes (200): ABCB1 ACE ADAM17 ADAM8 ADAMDEC1 ADGRA2 ADGRL4 AKAP12 AKT2 ALDH1A2 ALDH1A3 AMMECR1 ANGPTL4 ANKH ANO1 ANXA10 APOD ARG1 ATG10 AVL9 BIRC3 BMP2 BPGM BTBD3 BTC C3AR1 CA2 CAB39L CBL CBR4 CBX8 CCL20 CCND2 CCSER2 CD37 CDADC1 CFB CFH CFHR2 CIDEA CLEC4A CMKLR1 CPE CROT CSF2 CSF2RA CTSS CXCL10 CXCR4 DCBLD2 DNMBP DOCK2 DUSP6 EMP1 ENG EPB41L3 EPHB2 EREG ERO1A ETS1 ETV1 ETV4 ETV5 EVI5 F13A1 F2RL1 FBXO4 FCER1G FGF9 FLT4 FUCA1 G0S2 GABRA3 GADD45G GALNT3 GFPT2 GLRX GNG11 GPNMB GPRC5B GUCY1A1 GYPC H2BC3 HBEGF HDAC9 HKDC1 HOXD11 HSD11B1 ID2 IGF2 IGFBP3 IKZF1 IL10RA IL1B IL2RG IL33 IL36R IL7R INHBA IRF8 ITGA2 ITGB2 ITGBL1 JUP KCNN4 KIF5C KLF4 LAPTM5 LAT2 LCP1 LIF LY96 MAFB MALL MAP3K1 MAP4K1 MAP7 MMD MMP10 MMP11 MMP9 MPZL2 MTMR10 MYCN NAP1L2 NGF NIN NR0B2 NR1H4 NRP1 PCP4 PCSK1N PDCD1LG2 PECAM1 PEG3 PIGR PLAT PLAU PLAUR PLEK2 PLVAP PPBP PPP1R15A PRDM1 PRELID3B PRKG2 PRRX1 PSMB8 PTBP2 PTCD2 PTGS2 PTPRR RABGAP1L RBM4 RBP4 RELN RETN RGS16 SATB1 SCG3 SCG5 SCN1B SDCCAG8 SEMA3B SERPINA3 SLPI SNAP25 SNAP91 SOX9 SPARCL1 SPON1 SPP1 SPRY2 ST6GAL1 STRN TFPI TLR8 TMEM100 TMEM158 TMEM176A TMEM176B TNFAIP3 TNFRSF1B TNNT2 TOR1AIP2 TPH1 TRAF1 TRIB1 TRIB2 TSPAN1 TSPAN13 TSPAN7 USH1C USP12 VWA5A WDR33 WNT7A YRDC ZNF277 ZNF639
